Gene lists read by software from the paper's tables and supplementary files (Rummagene). Names were converted to human gene symbols, whatever the organism studied; row order is not kept.

Genes (6): HLF, HMGA2, MECOM, MEIS1, MLLT3, MPL
Column: NIHMS2120075-supplement-1.pdf-11-Unnamed_5

Genes (223): ABCD3, ACTG1, ADGRA3, ALDH7A1, ANP32B, APEX1, ARGLU1, ARL6IP6, ARLN, ATAD5, ATF4, ATIC, ATRX, BRCA1, BRIP1, BUD13, C1QBP, CAT, CBX5, CCT3, CCT7, CCT8, CDC7, CDCA7, CDK6, CEBPZ, CELF2, CENPF, CENPH, CENPK, CENPM, CENPU, CHAF1A, CLSPN, CSE1L, DDX17, DDX39A, DDX49, DDX5, DEK, DHFR, DHX9, DTL, DUT, EBNA1BP2, EDF1, EEF2, EIF1, EIF3A, EIF3H, EIF5, ELF1, ENO1, EPRS1, ESD, FAM91A1, FANCI, FAR1, FARSB, FDFT1, FOS, G3BP1, GDI2, GMNN, GPX1, H2AZ1, H3-3B, HADH, HADHA, HADHB, HDAC2, HELLS, HIRIP3, HLA-DPA1, HLA-DPB1, HLA-DRA, HLTF, HMGB2, HNRNPDL, HNRNPF, HOPX, HSP90AA1, HSP90AB1, HSPA8, HSPD1, IGFBP7, ITGA4, JMJD1C, LCP1, LDHA, LIG1, LMNB1, LRRC59, LSM4, LUC7L3, MAD2L1, MAPK1IP1L, MCM2, MCM3, MCM4, MCM5, MCM6, MCM7, MKI67, MOB1B, MSH6, MT-ND4L, MT-ND6, MTMR12, MYL6, MZB1, NAP1L1, NASP, NCAPH2, NDUFS5, NLN, NOP58, NRM, NUCB2, NUCLEOLIN, NUP153, NUSAP1, PABIR2, PANK3, PARP1, PCM1, PCNA, PDS5A, PFDN5, PHGDH, PLAC8, PNISR, PNN, POLA2, POLE3, PPIF, PRC1, PRDX3, PRKDC, PRPF40A, PRPS2, PSMB7, PSME1, PTGES3, PTPRC, PUS7, RABGGTB, RAD51AP1, RAN, RAVER2, RBM3, RBM39, RBX1, RFC3, RFC4, RMI1, RPL3, RPS5, RPS6, RRM1, RSL24D1, S100A4, SASS6, SDCBP, SERBP1, SERP1, SERPINB1, SERPINB6, SKP2, SLC25A5, SLFN13, SMARCA5, SMC1A, SMC4, SMIM24, SNRPD1, SOD1, SPARC, SPDL1, SREK1, SRP14, SRP72, SRSF3, SRSF7, STMN1, STOML2, SUB1, SYNCRIP, SYPL1, TIMELESS, TK1, TMED2, TMEM106B, TMEM106C, TMEM156, TMEM97, TOP2A, TPR, TPX2, TSC22D3, TSN, TSPAN3, TTF2, TUBA1A, TUBB, TUFM, TYMS, U2SURP, UBE2N, UBXN4, UNG, UQCRC2, UROD, USP1, VAPA, VIM, VMA21, WDR76, XBP1, XRCC5, XRN2, YWHAB, ZMYM2
Column: NIHMS2120075-supplement-5.xlsx-gene-setsv_human-Cell_Stem_Cell_2021_Oct_7_28_10_1838-1850_e10_doi_10_1016_j_stem_2021_07_003

Genes (96): ADAM8, AMPD2, ANKRD28, AREG, ARHGAP4, ARHGEF17, ARHGEF2, ARRDC2, ATG16L2, AVP, CCNL1, CEMIP2, CLEC14A, CNST, CREBRF, CSF3R, CSNK1E, CSRNP1, DDIT4, EEF2, ELF1, FAM117A, FCMR, FGFR1, FOSL2, FOXO1, FOXO3, FTH1, GAB2, GBP4, GNA15, GSAP, GSTM2, H1-10, HIF1A, HMGA2, ID2, IGF2BP2, IRF1, IRGQ, JUNB, JUND, KBTBD8, KLF3, LAG3, LAPTM4A, MAFF, MAP3K3, MAP3K8, MBOAT7, MDK, MEF2D, MEX3C, MIDN, MTMR10, MYADM, NAMPT, NFIL3, NR4A1, OSER1, PBXIP1, PELI1, PER1, PIK3IP1, R3HDM4, RBM38, RILPL2, RIMKLB, RIPK2, SDE2, SEC14L1, SEMA4C, SERTAD2, SETD7, SH3RF1, SLC25A27, SMIM3, SMOX, SNX9, SRGN, ST3GAL1, STK17B, STX16, TAMALIN, TAPBP, TAPT1, TNFAIP3, TSC2, TSC22D3, TSPYL2, UBALD2, USP22, VPS37B, VSIR, ZBTB21, ZNF394
Column: NIHMS2120075-supplement-5.xlsx-gene-setsv_human-Cell_Stem_Cell_2021_Oct_7_28_10_1838-1850_e10_doi_10_1016_j_stem_2021_07_003_1

Genes (6): HLF, HOXA9, MECOM, MLLT3, RUNX1, SPINK2
Column: NIHMS2120075-supplement-5.xlsx-gene-setsv_human-Nature_2022_Apr_604_7906_534-540_doi_10_1038_s41586-022-04571-x_Epub_2022_Apr_13

Genes (200): ABCE1, ACP1, AIMP2, AP3S1, APEX1, BUB3, C1QBP, CAD, CANX, CBX3, CCNA2, CCT2, CCT3, CCT4, CCT5, CCT7, CDC20, CDC45, CDK2, CDK4, CLNS1A, CNBP, COPS5, COX5A, CSTF2, CTPS1, CUL1, CYC1, DDX18, DDX21, DEK, DHX15, DUT, EEF1B2, EIF1AX, EIF2S1, EIF2S2, EIF3B, EIF3D, EIF3J, EIF4A1, EIF4E, EIF4G2, EIF4H, EPRS1, ERH, ETF1, EXOSC7, FAM120A, FBL, G3BP1, GLO1, GNL3, GOT2, GSPT1, H2AZ1, HDAC2, HDDC2, HDGF, HNRNPA1, HNRNPA2B1, HNRNPA3, HNRNPC, HNRNPD, HNRNPR, HNRNPU, HPRT1, HSP90AB1, HSPD1, HSPE1, IARS1, IFRD1, ILF2, IMPDH2, KARS1, KPNA2, KPNB1, LDHA, LSM2, LSM7, MAD2L1, MCM2, MCM4, MCM5, MCM6, MCM7, MRPL23, MRPL9, MRPS18B, MYC, NAP1L1, NCBP1, NCBP2, NDUFAB1, NHP2, NME1, NOLC1, NOP16, NOP56, NPM1, ODC1, ORC2, PA2G4, PABPC1, PABPC4, PCBP1, PCNA, PGK1, PHB1, PHB2, POLD2, POLE3, PPIA, PPM1G, PRDX3, PRDX4, PRPF31, PRPS2, PSMA1, PSMA2, PSMA4, PSMA6, PSMA7, PSMB2, PSMB3, PSMC4, PSMC6, PSMD1, PSMD14, PSMD3, PSMD7, PSMD8, PTGES3, PWP1, RACK1, RAD23B, RAN, RANBP1, RFC4, RNPS1, RPL14, RPL18, RPL22, RPL34, RPL6, RPLP0, RPS10, RPS2, RPS3, RPS5, RPS6, RRM1, RRP9, RSL1D1, RUVBL2, SERBP1, SET, SF3A1, SF3B3, SLC25A3, SMARCC1, SNRPA, SNRPA1, SNRPB2, SNRPD1, SNRPD2, SNRPD3, SNRPG, SRM, SRPK1, SRSF1, SRSF2, SRSF3, SRSF7, SSB, SSBP1, STARD7, SYNCRIP, TARDBP, TCP1, TFDP1, TOMM70, TRA2B, TRIM28, TUFM, TXNL4A, TYMS, U2AF1, UBA2, UBE2E1, UBE2L3, USP1, VBP1, VDAC1, VDAC3, XPO1, XPOT, XRCC6, YWHAE, YWHAQ
Column: NIHMS2120075-supplement-5.xlsx-gene-setsv_human-Human_Gene_Set_HALLMARK_MYC_TARGETS_V1_M5926

Genes (58): AIMP2, BYSL, CBX3, CDK4, DCTPP1, DDX18, DUSP2, EXOSC5, FARSA, FASTKD4, GNL3, GRWD1, HK2, HSPD1, HSPE1, IMP4, IPO4, LAS1L, MAP3K6, MCM4, MCM5, MPHOSPH10, MRTO4, MYBBP1A, MYC, NDUFAF4, NIP7, NOC4L, NOLC1, NOP16, NOP2, NOP56, NPM1, PA2G4, PES1, PHB1, PLK1, PLK4, PPAN, PPRC1, PRMT3, PUS1, RABEPK, RCL1, RRP12, RRP9, SLC19A1, SLC29A2, SORD, SRM, SUPV3L1, TCOF1, TFB2M, TMEM97, UNG, UTP20, WDR43, WDR74
Column: NIHMS2120075-supplement-5.xlsx-gene-setsv_human-Human_Gene_Set_HALLMARK_MYC_TARGETS_V2_M5928

Genes (308): AADAC, ABCA2, ABCA3, ABCA7, ABCB11, ABCD1, ABCD2, ABCG1, ABCG4, ABHD5, ABHD6, ACACB, ACADL, ACADVL, ACER1, ACSL3, ADGRF1, ADGRF5, ADIPOQ, ADIPOR1, ADM, ADORA1, ADRA2A, AKR1C3, AKT1, AKT2, ALK, ANGPTL3, ANGPTL8, APOA1, APOA2, APOA4, APOA5, APOB, APOBEC1, APOC1, APOC2, APOC3, APOD, APOE, APPL2, AQP8, ARMC5, ARV1, ASAH1, ASXL3, ATG14, ATP1A1, AVIL, AVP, AVPR1A, BBS4, BCL11B, BGLAP, BMP2, BMP5, BMP6, BRCA1, BSCL2, C1QTNF2, C3, CAPN2, CAV1, CCDC3, CCN1, CD74, CDK8, CEACAM1, CERS2, CES1, CGA, CH25H, CHP1, CHRM5, CIDEA, CIDEB, CIDEC, CLCN2, CNEP1R1, CNR1, CPT1A, CREB1, CREBL2, CRTC3, CTDNEP1, CYP27B1, CYP7A1, DAB2, DAGLB, DCAF5, DDX20, DGKQ, DHH, DISP3, DKK3, DKKL1, DNAJC15, DNAJC19, EDF1, EEF1A2, EGR1, EIF6, ELOVL5, ENDOU, ENPP7, EPHX2, ERFE, ERLIN1, ERLIN2, ETFBKMT, F2, FABP1, FABP3, FABP5, FBXW7, FGF1, FGF19, FGF21, FGFR4, FITM2, FMC1, FMO1, FMO2, FMO4, FMO5, FSHB, GAL, GDF15, GFI1, GHSR, GIP, GNB3, GOLM1, GPER1, GPLD1, GPRC6A, GPS2, H6PD, HCAR1, HCAR2, HNF4A, HPGD, HSD17B13, HTR2A, HTR2B, HTR2C, ID2, IDH1, IFNG, IGF1R, IGFBP7, IL1A, IL1B, INS, INSIG1, INSIG2, IRS1, IRS2, KAT2B, KAT5, KIT, KLHL25, LACTB, LDLR, LDLRAP1, LEP, LHCGR, LONP2, LPCAT1, LPCAT3, LPGAT1, MACROH2A1, MALRD1, MAPT, MBOAT7, MBTPS1, MBTPS2, MFSD2A, MID1IP1, MLST8, MLXIPL, MLYCD, MTLN, MTMR1, MTMR2, MTMR3, MTMR4, MTMR9, MTOR, NCOA2, NCOR1, NFKB1, NPC2, NR0B1, NR1D1, NR1D2, NR1H2, NR1H3, NR1H4, NR3C1, NR5A1, NSMAF, OGT, OPA3, ORMDL1, ORMDL2, ORMDL3, PANK2, PCK1, PDE3B, PDE8B, PDGFA, PDGFB, PDK1, PDK2, PDK3, PDK4, PHB2, PIBF1, PIK3CG, PLA2G3, PLA2G6, PLCG2, PLIN5, PLPP1, PNPLA2, PPARA, PPARD, PPARG, PPARGC1A, PPP2R5A, PRKAA1, PRKAG2, PRKCD, PRKCE, PRKG1, PRMT3, PROX1, PSAP, PSAPL1, PTGS2, RAB38, RARRES2, RDH10, REST, RGN, RNF213, RORA, RORC, RPTOR, RUBCNL, SAMD8, SCAP, SCARB1, SCARB2, SCT, SEC14L2, SERPINA12, SERPINA3, SF1, SIK1, SIRT1, SIRT2, SIRT3, SIRT4, SIRT6, SLC22A13, SLC27A1, SLC45A3, SNAI1, SNAI2, SNCA, SOD1, SORBS1, SORL1, SOX9, SPHK1, SPHK2, SREBF1, SREBF2, STAR, STARD4, STAT5B, STUB1, TAFAZZIN, TBL1XR1, THRA, THRSP, TM6SF2, TMX1, TNF, TNFRSF1A, TREM2, TREX1, TRIB3, TSPO, TTC39B, TWIST1, TYSND1, UBR4, UGT1A1, UGT1A8, WDTC1, WNT4, ZBTB20, ZFP69, ZMPSTE24, ZNF750
Column: NIHMS2120075-supplement-5.xlsx-gene-setsv_human-Human_Gene_Set_GOBP_REGULATION_OF_LIPID_METABOLIC_PROCESS_M12303_GO_0019216

Genes (9): ACP2, LIPA, LIPE, LPIN1, MTM1, PITPNC1, PPT2, PSAP, STARD5
Column: NIHMS2120075-supplement-5.xlsx-gene-setsv_human-Nat_Cell_Biol_2024_Feb_26_2_181-193_doi_10_1038_s41556-023-01325-3_Epub_2024_Jan_4

Genes (1003): AAMP, AATF, ABCB10, ABCE1, ABCF1, ABCF2, ABT1, ACAT2, ACLY, ACO2, ACTB, ACTL6A, ACTL8, ACTN4, ADAM15, ADISSP, ADPRHL1, AEN, AFMID, AGFG2, AHCY, AHSA1, AIMP2, AK2, AK4, AK6, AKAP1, AKR1E2, AKR7A3, AKT1, ALAS1, ALDH1B1, ALDOA, ALG3, ALKBH5, ALYREF, AMHR2, ANAPC5, ANKLE1, ANKRD9, AP4M1, ARHGDIA, ARL2, ARMC6, ARPC5L, ASAP2, ASCC3, ASCL2, ATAD3A, ATAD3B, ATG101, ATG3, ATIC, ATOX1, ATP1A1, ATP1B3, ATP5F1B, ATP5F1C, ATP5MC1, ATP5MC3, ATP5MF, ATP5PD, ATP5PF, AUP1, AURKAIP1, B4GALT2, BAG1, BAG2, BAX, BAZ1A, BCCIP, BCL2L11, BCL7A, BCL7B, BDH1, BDP1, BICC1, BLMH, BNIP1, BNIP3, BOLA3, BOP1, BPHL, BPNT2, BRIX1, BSG, BUD23, BZW1, C12orf75, C19orf81, C1QBP, C1orf122, C9orf78, CACNA2D3, CACYBP, CAD, CALM1, CALM3, CALU, CAMK1, CAPN15, CBR1, CBX1, CBX3, CCDC124, CCDC85B, CCDC86, CCT2, CCT3, CCT5, CCT6A, CCT7, CCT8, CD3D, CD7, CD83, CDC123, CDC26, CDK2AP1, CDK2AP2, CDK4, CDK6, CEBPA, CEBPZ, CENPV, CENPX, CFAP57, CFL1, CHAC2, CHCHD2, CHCHD3, CHD1, CHID1, CHLSN, CIAO2B, CIDEB, CISD2, CKLF, CLEC11A, CLN6, CLPP, CLPTM1L, CMAS, CMC1, CMPK1, CNPY2, COA4, COA6, COPE, COPRS, COPS3, COPS4, COQ4, CORO7, COX14, COX5A, COX6A1, COX6B1, COX6C, COX7B, COXFA4, CPA3, CPSF3, CPSF4, CRELD2, CSF2RB, CSRP1, CSTF2T, CTPS1, CTSC, CUEDC2, CUL1, CUTA, CXXC1, CYB5A, CYC1, CYCS, CYRIB, DBI, DBNL, DBR1, DCTPP1, DCUN1D5, DCXR, DDX10, DDX21, DDX46, DDX55, DEF8, DEGS1, DERA, DEXI, DHCR7, DHRS11, DHRS9, DHX15, DKC1, DNAJA1, DNLZ, DNPH1, DNTTIP2, DOHH, DOLPP1, DPM2, DPP3, DPP7, DPY19L1, DUS1L, DUSP23, DYNLL1, DYNLT1, E2F4, EBNA1BP2, EBP, ECH1, EEF1AKMT4, EEF1E1, EIF1AD, EIF2B2, EIF2S1, EIF3J, EIF4A1, EIF4A3, EIF4E, EIF4EBP1, EIF4G1, EIF4H, EIF5A, EIF5B, ELAVL1, ELOVL5, ELP5, EMD, EMG1, ENDOD1, ENDOG, ENO1, ENOPH1, ENSA, ERAL1, ERCC2, ERH, ERI3, ERMARD, ERVK3-1, ETFA, ETFDH, EXOSC2, EXOSC4, EXOSC5, EXOSC6, EXOSC8, FABP5, FADS1, FADS2, FAM117A, FAM216A, FAM89A, FANCE, FARSA, FARSB, FASN, FBL, FBRSL1, FBXL6, FBXW7, FCER1A, FDFT1, FDPS, FDX1, FH, FKBP11, FKBP3, FKBP4, FKRP, FLVCR1, FLYWCH2, FNDC10, FREM1, FSAF1, FTO, FTSJ3, FUCA2, FUT7, G3BP1, GADD45GIP1, GAMT, GAPDH, GAR1, GARS1, GATA1, GATM, GCSH, GGA2, GGCT, GLE1, GLRX2, GLRX3, GLRX5, GMPPB, GMPR, GNA15, GNG5, GNL2, GNPNAT1, GPATCH4, GPI, GPN3, GPR150, GPX4, GRHPR, GRK6, GRPEL1, GRWD1, GSPT1, GSTP1, GTF2H2C, GTF3A, GTF3C6, GTPBP4, GTPBP6, GYPC, HACD3, HCCS, HCST, HDAC2, HDDC2, HDGF, HDHD5, HGH1, HMBS, HMGA1, HNRNPAB, HNRNPD, HNRNPF, HNRNPK, HNRNPM, HPDL, HPGDS, HPRT1, HSBP1, HSH2D, HSP90AA1, HSPA8, HSPA9, HSPBP1, HSPD1, HSPE1, HSPH1, HTRA2, HYAL3, IAH1, IARS1, ICMT, IER3IP1, IFRD2, IGLL1, ILF2, ILKAP, IMMT, IMP4, IMPA2, IPO4, IPO5, IRF8, ISCU, ISG15, ISOC1, ISOC2, ISYNA1, ITPA, JTB, KAT2A, KATNB1, KHK, KLF16, KNOP1, KPNA3, KPNA4, KPNB1, KRT10, KXD1, LAGE3, LAMP1, LANCL2, LAP3, LARP4, LARS1, LAS1L, LAT2, LDB1, LDHA, LDHB, LEO1, LOC128125822, LRFN4, LRP8, LRRC41, LRRC59, LRWD1, LSM14A, LSM5, LSM6, LSM7, LSM8, LTV1, LUC7L, LYAR, LYPLA2, LZIC, MACROD1, MACROH2A1, MAGOHB, MALSU1, MAP6D1, MAPRE1, MARS1, MAT2A, MATK, MAZ, MCAT, MCM3, MCM6, MCRIP2, MCTS1, MCUR1, MDH2, MEA1, MED9, MEST, METTL26, MFN2, MGST1, MICAL2, MICOS10, MIEN1, MIF, MIMS1, MIPEP, MIX23, MLEC, MON1A, MORF4L2, MPLKIP, MPO, MRM2, MRPL11, MRPL12, MRPL14, MRPL15, MRPL17, MRPL18, MRPL22, MRPL24, MRPL27, MRPL3, MRPL36, MRPL37, MRPL39, MRPL4, MRPL41, MRPL46, MRPL57, MRPS12, MRPS14, MRPS15, MRPS16, MRPS22, MRPS23, MRPS25, MRPS26, MRPS34, MRPS6, MRPS7, MRTO4, MS4A3, MSH6, MTAP, MTARC1, MTCH1, MTCH2, MTFP1, MTHFD1L, MYBBP1A, MYC, MYO19, MZT2B, NAA25, NAA38, NAA50, NABP2, NADK, NAE1, NANP, NANS, NAPA, NAPRT, NAXE, NDN, NDUFA11, NDUFA12, NDUFA13, NDUFA2, NDUFA6, NDUFA8, NDUFA9, NDUFAF4, NDUFAF8, NDUFB11, NDUFB2, NDUFB3, NDUFB6, NDUFS3, NDUFS5, NDUFS6, NDUFS8, NFKBIB, NHP2, NIP7, NIT2, NME1, NME2, NME4, NMRAL1, NOC3L, NOC4L, NOLC1, NOM1, NOMO2, NONO, NOP16, NOP56, NOP58, NOTUM, NPHP4, NPM3, NPW, NQO2, NR2C2AP, NRBP1, NSUN5, NT5C, NT5DC2, NTHL1, NUBP2, NUCLEOLIN, NUDC, NUDT1, NUDT5, NUP88, NUP93, NUTF2, NXPH2, NXT1, OAZ1, OBI1, ODC1, OGDH, ORAI2, P2RX5, P4HB, PA2G4, PABPN1, PAGR1, PAICS, PAK1IP1, PALS2, PAQR4, PARK7, PARVB, PAXIP1, PCBP1, PCGF6, PCK2, PCMT1, PDAP1, PDCD2, PDCD5, PDE12, PDE6D, PDF, PDHA1, PDXP, PEBP1, PEF1, PES1, PFAS, PFDN2, PFKL, PFKP, PFN1, PGAM1, PGAP2, PGK1, PGM1, PGP, PGRMC1, PHAX, PHB1, PHF5A, PHPT1, PIGX, PIH1D1, PIN4, PINX1, PLEKHJ1, PLOD1, PMAIP1, PMM2, PMPCA, PMVK, PNMA6A, PNP, PODXL2, POLD2, POLE4, POLR1E, POLR1F, POLR1G, POLR2D, POLR2E, POLR2F, POLR2H, POLR2L, POLR3E, POLR3K, PPA1, PPAN, PPARGC1B, PPAT, PPDPF, PPIA, PPIB, PPIF, PPM1G, PPP1CA, PPP1R14B, PPP5C, PPRC1, PRADC1, PRDX2, PRDX3, PRDX5, PRDX6, PRELID1, PRKAR1B, PRKD3, PRKRA, PRMT1, PRMT5, PRMT6, PROK2, PRPF19, PRPS1, PRR14, PRXL2B, PSMA2, PSMA3, PSMA4, PSMA5, PSMA6, PSMA7, PSMB1, PSMB2, PSMB3, PSMB5, PSMC1, PSMC5, PSMD1, PSMD11, PSMD14, PSMD7, PSMD8, PSMD9, PSME2, PSMG1, PSMG3, PSMG4, PSTPIP2, PTBP1, PTGES2, PTGES3, PTMA, PTOV1, PTP4A2, PTRH2, PUF60, PUM3, PUS3, PYCR1, PYCR2, QDPR, QTRT1, QTRT2, RAB34, RAB5C, RAB5IF, RAB7B, RAB8A, RABEP1, RABEPK, RABGGTB, RAC3, RAD1, RAD23A, RAMP1, RAN, RANBP1, RARS1, RBBP8, RBM14, RBM17, RBM3, RBM38, RBM42, RBM8A, RFX8, RHEX, RHOA, RNASE2, RNASEH2C, RNF126, RNF130, RNF168, RNF187, RNPS1, RPL22L1, RPL26L1, RPN2, RPP21, RPP25, RPS10, RPS19BP1, RPS27L, RRP12, RRP1B, RRP36, RRP7A, RRP9, RRS1, RUVBL1, RWDD4, S100A4, SAAL1, SAMD1, SAMD4B, SAP30BP, SASH3, SCCPDH, SCFD2, SDHD, SEC61G, SELENOW, SERBP1, SET, SETD1A, SF3A2, SF3A3, SF3B4, SFPQ, SFT2D1, SFXN1, SHMT2, SIGMAR1, SINHCAF, SLBP, SLC14A1, SLC16A1, SLC17A9, SLC19A1, SLC1A5, SLC22A5, SLC24A3, SLC25A11, SLC25A15, SLC25A19, SLC25A22, SLC25A26, SLC25A33, SLC25A39, SLC25A5, SLC27A2, SLC29A1, SLC30A5, SLC30A9, SLC35A4, SLC35F2, SLC36A1, SLC37A4, SLC38A5, SLC39A14, SLC39A3, SLC39A4, SLC3A2, SLC40A1, SLC43A3, SLC52A2, SLC5A6, SLC7A5, SLCO4A1, SLFN11, SLIRP, SLX9, SMIM10, SMIM12, SMIM13, SMKR1, SNN, SNRNP40, SNRPA, SNRPB, SNRPC, SNRPD1, SNRPE, SNRPF, SNRPG, SNU13, SNX8, SOD1, SORD, SPCS3, SQLE, SRD5A3, SRM, SRP19, SRPK1, SRPRB, SRSF1, SRSF2, SRSF3, SRSF7, SRSF9, SSB, SSBP1, SSH2, SSR4, SSRP1, STAM, STEAP3, STIP1, STMP1, STOML2, STRAP, STRN, STUB1, STYX, SUB1, SUCNR1, SUMO2, SUMO3, SURF2, SUV39H2, SYNCRIP, SYNGR2, TAGLN2, TALDO1, TARS1, TBC1D24, TBCB, TCF15, TCHP, TCOF1, TCP1, TERT, TESC, TEX2, TFAM, TFB2M, TFDP1, TGIF1, THAP7, THEM6, THOC3, THOC6, THRAP3, THYN1, TIMM10, TIMM13, TIMM21, TIMM22, TIMM23, TIMM29, TIMM44, TIMM50, TIMM8A, TIMM8B, TLCD1, TM2D2, TM7SF3, TMED9, TMEM109, TMEM11, TMEM121, TMEM147, TMEM14B, TMEM14C, TMEM160, TMEM177, TMEM183A, TMEM201, TMEM208, TMEM216, TMEM68, TMEM70, TMIGD2, TOMM40, TOMM5, TOMM6, TP53, TPI1, TPM3, TPRKB, TRA2B, TRAP1, TRAPPC2L, TRAPPC3, TRIAP1, TRIM14, TRIM28, TRIR, TRMT1, TRMT10C, TRMT112, TRMT2A, TSEN15, TSEN54, TSFM, TSR1, TTI1, TTLL12, TUBGCP2, TUFM, TXN, TXNDC5, TXNL4A, U2AF1L4, U2AF2, U2SURP, UBA2, UBA5, UBE2A, UBE2D4, UBE2I, UBE2M, UBE2N, UBE2V2, UBL4A, UBTF, UCHL5, UCK1, UCK2, UMPS, UQCC2, UQCR10, UQCR11, UQCRC1, UQCRFS1, UQCRQ, URI1, UROD, UROS, USP18, USP36, UTP14A, UTP3, UXT, VAPA, VARS1, VBP1, VDAC1, VDAC3, VKORC1, VPS29, VPS4A, VSTM1, WARS1, WDR12, WDR4, WDR46, WDR5, WDR77, WDR83, WNT5B, WT1, WWC1, XRCC6, YBX1, YIF1B, YTHDF1, YWHAB, YWHAQ, ZBTB16, ZC3H14, ZCCHC17, ZCCHC3, ZDHHC16, ZFYVE9, ZMPSTE24, ZMYND19, ZNF593, ZNF799, ZNF808, ZNG1A
Column: NIHMS2120075-supplement-8.xlsx-module1-gene_id

Genes (1000): AAMP, AATF, ABCB10, ABCE1, ABCF1, ABCF2, ABT1, ACAT2, ACLY, ACO2, ACTB, ACTL6A, ACTL8, ACTN4, ADAM15, ADISSP, ADPRHL1, AEN, AFMID, AGFG2, AHCY, AHSA1, AIMP2, AK2, AK4, AK6, AKAP1, AKR1E2, AKR7A3, AKT1, ALAS1, ALDH1B1, ALDOA, ALG3, ALKBH5, ALYREF, AMHR2, ANAPC5, ANKLE1, ANKRD9, AP4M1, ARHGDIA, ARL2, ARMC6, ARPC5L, ASAP2, ASCC3, ASCL2, ATAD3A, ATAD3B, ATG101, ATG3, ATIC, ATOX1, ATP1A1, ATP1B3, ATP5F1B, ATP5F1C, ATP5MC1, ATP5MC3, ATP5MF, ATP5PD, ATP5PF, AUP1, AURKAIP1, B4GALT2, BAG1, BAG2, BAX, BAZ1A, BCCIP, BCL2L11, BCL7A, BCL7B, BDH1, BDP1, BICC1, BLMH, BNIP1, BNIP3, BOLA3, BOP1, BPHL, BPNT2, BRIX1, BSG, BUD23, BZW1, C12orf75, C19orf81, C1QBP, C1orf122, C9orf78, CACNA2D3, CACYBP, CAD, CALM1, CALM3, CALU, CAMK1, CAPN15, CBR1, CBX1, CBX3, CCDC124, CCDC85B, CCDC86, CCT2, CCT3, CCT5, CCT6A, CCT7, CCT8, CD3D, CD7, CD83, CDC123, CDC26, CDK2AP1, CDK2AP2, CDK4, CDK6, CEBPA, CEBPZ, CENPV, CENPX, CFAP57, CFL1, CHAC2, CHCHD2, CHCHD3, CHD1, CHID1, CHLSN, CIAO2B, CIDEB, CISD2, CKLF, CLEC11A, CLN6, CLPP, CLPTM1L, CMAS, CMC1, CMPK1, CNPY2, COA4, COA6, COPE, COPRS, COPS3, COPS4, COQ4, CORO7, COX14, COX5A, COX6A1, COX6B1, COX6C, COX7B, COXFA4, CPA3, CPSF3, CPSF4, CRELD2, CSF2RB, CSRP1, CSTF2T, CTPS1, CTSC, CUEDC2, CUL1, CUTA, CXXC1, CYB5A, CYC1, CYCS, CYRIB, DBI, DBNL, DBR1, DCTPP1, DCUN1D5, DCXR, DDX10, DDX21, DDX46, DDX55, DEF8, DEGS1, DERA, DEXI, DHCR7, DHRS11, DHRS9, DHX15, DKC1, DNAJA1, DNLZ, DNPH1, DNTTIP2, DOHH, DOLPP1, DPM2, DPP3, DPP7, DPY19L1, DUS1L, DUSP23, DYNLL1, DYNLT1, E2F4, EBNA1BP2, EBP, ECH1, EEF1AKMT4, EEF1E1, EIF1AD, EIF2B2, EIF2S1, EIF3J, EIF4A1, EIF4A3, EIF4E, EIF4EBP1, EIF4G1, EIF4H, EIF5A, EIF5B, ELAVL1, ELOVL5, ELP5, EMD, EMG1, ENDOD1, ENDOG, ENO1, ENOPH1, ENSA, ERAL1, ERCC2, ERH, ERI3, ERMARD, ERVK3-1, ETFA, ETFDH, EXOSC2, EXOSC4, EXOSC5, EXOSC6, EXOSC8, FABP5, FADS1, FADS2, FAM117A, FAM216A, FAM89A, FANCE, FARSA, FARSB, FASN, FBL, FBRSL1, FBXL6, FBXW7, FCER1A, FDFT1, FDPS, FDX1, FH, FKBP11, FKBP3, FKBP4, FKRP, FLVCR1, FLYWCH2, FNDC10, FREM1, FSAF1, FTO, FTSJ3, FUCA2, FUT7, G3BP1, GADD45GIP1, GAMT, GAPDH, GAR1, GATA1, GATM, GCSH, GGA2, GGCT, GLE1, GLRX2, GLRX3, GLRX5, GMPPB, GMPR, GNA15, GNG5, GNL2, GNPNAT1, GPATCH4, GPI, GPN3, GPR150, GPX4, GRHPR, GRK6, GRPEL1, GRWD1, GSPT1, GSTP1, GTF2H2C, GTF3A, GTF3C6, GTPBP4, GTPBP6, GYPC, HACD3, HCCS, HCST, HDAC2, HDDC2, HDGF, HDHD5, HGH1, HMBS, HMGA1, HNRNPAB, HNRNPD, HNRNPF, HNRNPK, HNRNPM, HPDL, HPGDS, HPRT1, HSBP1, HSH2D, HSP90AA1, HSPA8, HSPA9, HSPBP1, HSPD1, HSPE1, HSPH1, HTRA2, HYAL3, IAH1, IARS1, ICMT, IER3IP1, IFRD2, IGLL1, ILF2, ILKAP, IMMT, IMP4, IMPA2, IPO4, IPO5, IRF8, ISCU, ISG15, ISOC1, ISOC2, ISYNA1, ITPA, JTB, KAT2A, KATNB1, KHK, KLF16, KNOP1, KPNA3, KPNA4, KPNB1, KRT10, KXD1, LAGE3, LAMP1, LANCL2, LAP3, LARP4, LARS1, LAS1L, LAT2, LDB1, LDHA, LDHB, LEO1, LRFN4, LRP8, LRRC41, LRRC59, LRWD1, LSM14A, LSM5, LSM6, LSM7, LSM8, LTV1, LUC7L, LYAR, LYPLA2, LZIC, MACROD1, MACROH2A1, MAGOHB, MALSU1, MAP6D1, MAPRE1, MAT2A, MATK, MAZ, MCAT, MCM3, MCM6, MCRIP2, MCTS1, MCUR1, MDH2, MEA1, MED9, MEST, METTL26, MFN2, MGST1, MICAL2, MICOS10, MIEN1, MIF, MIMS1, MIPEP, MIX23, MLEC, MON1A, MORF4L2, MPLKIP, MPO, MRM2, MRPL11, MRPL12, MRPL14, MRPL15, MRPL17, MRPL18, MRPL22, MRPL24, MRPL27, MRPL3, MRPL36, MRPL37, MRPL39, MRPL4, MRPL41, MRPL46, MRPL57, MRPS12, MRPS14, MRPS15, MRPS16, MRPS22, MRPS23, MRPS25, MRPS26, MRPS34, MRPS6, MRPS7, MRTO4, MS4A3, MSH6, MTAP, MTARC1, MTCH1, MTCH2, MTFP1, MTHFD1L, MYBBP1A, MYC, MYO19, MZT2B, NAA25, NAA38, NAA50, NABP2, NADK, NAE1, NANP, NANS, NAPA, NAPRT, NAXE, NDN, NDUFA11, NDUFA12, NDUFA13, NDUFA2, NDUFA6, NDUFA8, NDUFA9, NDUFAF4, NDUFAF8, NDUFB11, NDUFB2, NDUFB3, NDUFB6, NDUFS3, NDUFS5, NDUFS6, NDUFS8, NFKBIB, NHP2, NIP7, NIT2, NME1, NME2, NME4, NMRAL1, NOC3L, NOC4L, NOLC1, NOM1, NOMO2, NONO, NOP16, NOP56, NOP58, NOTUM, NPHP4, NPM3, NPW, NQO2, NR2C2AP, NRBP1, NSUN5, NT5C, NT5DC2, NTHL1, NUBP2, NUCLEOLIN, NUDC, NUDT1, NUDT5, NUP88, NUP93, NUTF2, NXPH2, NXT1, OAZ1, OBI1, ODC1, OGDH, ORAI2, P2RX5, P4HB, PA2G4, PABPN1, PAGR1, PAICS, PAK1IP1, PAQR4, PARK7, PARVB, PAXIP1, PAXX, PCBP1, PCGF6, PCK2, PCMT1, PDAP1, PDCD2, PDCD5, PDE12, PDE6D, PDF, PDHA1, PDXP, PEBP1, PEF1, PES1, PFAS, PFDN2, PFKL, PFKP, PFN1, PGAM1, PGAP2, PGK1, PGM1, PGP, PGRMC1, PHAX, PHB1, PHF5A, PHPT1, PIGX, PIH1D1, PIN4, PINX1, PLEKHJ1, PLOD1, PMAIP1, PMM2, PMPCA, PMVK, PNMA6A, PNP, PODXL2, POLD2, POLE4, POLR1E, POLR1F, POLR1G, POLR2D, POLR2E, POLR2F, POLR2H, POLR2L, POLR3E, POLR3K, PPA1, PPAN, PPARGC1B, PPAT, PPDPF, PPIA, PPIB, PPIF, PPM1G, PPP1CA, PPP1R14B, PPP5C, PPRC1, PRADC1, PRDX2, PRDX3, PRDX5, PRDX6, PRELID1, PRKAR1B, PRKD3, PRKRA, PRMT1, PRMT5, PRMT6, PROK2, PRPF19, PRPS1, PRR14, PRXL2B, PSMA2, PSMA3, PSMA4, PSMA5, PSMA6, PSMA7, PSMB1, PSMB2, PSMB3, PSMB5, PSMC1, PSMC5, PSMD1, PSMD11, PSMD14, PSMD7, PSMD8, PSMD9, PSME2, PSMG1, PSMG3, PSMG4, PSTPIP2, PTBP1, PTGES2, PTGES3, PTMA, PTOV1, PTP4A2, PTRH2, PUF60, PUM3, PUS3, PYCR1, PYCR2, QDPR, QTRT1, QTRT2, RAB34, RAB5C, RAB5IF, RAB7B, RAB8A, RABEP1, RABEPK, RABGGTB, RAC3, RAD1, RAD23A, RAMP1, RAN, RANBP1, RARS1, RBBP8, RBM14, RBM17, RBM3, RBM38, RBM42, RBM8A, RFX8, RHEX, RHOA, RNASE2, RNASEH2C, RNF126, RNF130, RNF168, RNF187, RNPS1, RPL22L1, RPL26L1, RPN2, RPP21, RPP25, RPS10, RPS19BP1, RPS27L, RRP12, RRP1B, RRP36, RRP7A, RRP9, RRS1, RUVBL1, RWDD4, S100A4, SAAL1, SAMD1, SAMD4B, SAP30BP, SASH3, SCCPDH, SCFD2, SDHD, SEC61G, SELENOW, SERBP1, SET, SETD1A, SF3A2, SF3A3, SF3B4, SFPQ, SFT2D1, SFXN1, SHMT2, SIGMAR1, SINHCAF, SLBP, SLC14A1, SLC16A1, SLC17A9, SLC19A1, SLC1A5, SLC22A5, SLC24A3, SLC25A11, SLC25A15, SLC25A19, SLC25A22, SLC25A26, SLC25A33, SLC25A39, SLC25A5, SLC27A2, SLC29A1, SLC30A5, SLC30A9, SLC35A4, SLC35F2, SLC36A1, SLC37A4, SLC38A5, SLC39A14, SLC39A3, SLC39A4, SLC3A2, SLC40A1, SLC43A3, SLC52A2, SLC5A6, SLC7A5, SLCO4A1, SLFN11, SLIRP, SLX9, SMIM10, SMIM12, SMIM13, SMKR1, SNN, SNRNP40, SNRPA, SNRPB, SNRPC, SNRPD1, SNRPE, SNRPF, SNRPG, SNU13, SNX8, SOD1, SORD, SPCS3, SQLE, SRD5A3, SRM, SRP19, SRPK1, SRPRB, SRSF1, SRSF2, SRSF3, SRSF7, SRSF9, SSB, SSBP1, SSH2, SSR4, SSRP1, STAM, STEAP3, STIP1, STMP1, STOML2, STRAP, STRN, STUB1, STYX, SUB1, SUCNR1, SUMO2, SUMO3, SURF2, SUV39H2, SYNCRIP, SYNGR2, TAGLN2, TALDO1, TARS1, TBC1D24, TBCB, TCF15, TCHP, TCOF1, TCP1, TERT, TESC, TEX2, TFAM, TFB2M, TFDP1, TGIF1, THAP7, THEM6, THOC3, THOC6, THRAP3, THYN1, TIMM10, TIMM13, TIMM21, TIMM22, TIMM23, TIMM29, TIMM44, TIMM50, TIMM8A, TIMM8B, TLCD1, TM2D2, TM7SF3, TMED9, TMEM109, TMEM11, TMEM121, TMEM147, TMEM14B, TMEM14C, TMEM160, TMEM177, TMEM183A, TMEM201, TMEM208, TMEM216, TMEM68, TMEM70, TMIGD2, TOMM40, TOMM5, TOMM6, TP53, TPI1, TPM3, TPRKB, TRA2B, TRAP1, TRAPPC2L, TRAPPC3, TRIAP1, TRIM14, TRIM28, TRIR, TRMT1, TRMT10C, TRMT112, TRMT2A, TSEN15, TSEN54, TSFM, TSR1, TTI1, TTLL12, TUBGCP2, TUFM, TXN, TXNDC5, TXNL4A, U2AF1L4, U2AF2, U2SURP, UBA2, UBA5, UBE2A, UBE2D4, UBE2I, UBE2M, UBE2N, UBE2V2, UBL4A, UBTF, UCHL5, UCK1, UCK2, UMPS, UQCC2, UQCR10, UQCR11, UQCRC1, UQCRFS1, UQCRQ, URI1, UROD, UROS, USP18, USP36, UTP14A, UTP3, UXT, VAPA, VARS1, VBP1, VDAC1, VDAC3, VKORC1, VPS29, VPS4A, VSTM1, WARS1, WDR12, WDR4, WDR46, WDR5, WDR77, WDR83, WNT5B, WT1, WWC1, XRCC6, YBX1, YIF1B, YTHDF1, YWHAB, YWHAQ, ZBTB16, ZC3H14, ZCCHC17, ZCCHC3, ZDHHC16, ZFYVE9, ZMPSTE24, ZMYND19, ZNF593, ZNF799, ZNF808, ZNG1A
Column: NIHMS2120075-supplement-8.xlsx-module1-gene_short_name

Genes (772): AAAS, ABHD11, ABHD12, ABHD3, ACAA2, ACAD9, ACAP3, ACD, ACOT7, ACYP1, ADAMTS3, ADCK2, AGPAT2, AGPS, AHI1, AIF1L, AKR1B1, AKR7A2, ALDH16A1, ALDH4A1, ALDH7A1, ALG9, AMT, ANAPC11, ANKRD2, ANKRD36B, ANXA5, AP1M1, AP2A1, AP3B1, AP5B1, APEX2, APOBEC3B, APOO, ARF6, ARG2, ARHGAP35, ARHGEF16, ARL13B, ARL3, ARL6IP6, ARPP19, ASF1B, ASL, ASMTL, ASRGL1, ATAD2, ATAD5, ATL3, ATP6V0E2, AUNIP, B3GLCT, BACE1, BAHD1, BANF1, BARD1, BCAT2, BCL2L12, BCL7C, BLM, BLOC1S1, BRCA1, BRCA2, BRD2, BRI3BP, BRIP1, BTBD6, BTG3, BUD13, BUD31, C12orf43, C1orf159, C1orf35, C22orf39, C2CD3, C3orf80, C4orf46, C5, C5orf34, C9orf40, CABLES2, CAMK2B, CAMTA1, CAND2, CAPG, CARHSP1, CASP1, CASP8AP2, CBX5, CBY3, CCDC138, CCDC14, CCDC15, CCDC167, CCDC34, CCHCR1, CCL28, CCND3, CCNE1, CCNE2, CCP110, CCSAP, CDC25A, CDC45, CDC6, CDC7, CDCA4, CDCA5, CDCA7L, CDK11A, CDK11B, CDK2, CDK5RAP3, CDKN2AIP, CDT1, CENPB, CENPH, CENPK, CENPM, CENPN, CENPO, CENPP, CENPQ, CENPS, CENPU, CENPW, CEP128, CEP15, CEP152, CEP57, CEP57L1, CEP72, CEP78, CEP85, CFAP20, CGAS, CHAF1A, CHAF1B, CHAMP1, CHD5, CHEK1, CHEK2, CHPT1, CHRAC1, CHRNA5, CHST14, CHTF18, CIB2, CKB, CKS1B, CLGN, CLSPN, CLTCL1, CMC4, CMPK2, CNKSR2, CNOT9, CNP, COA1, COIL, COL2A1, COMMD4, COMTD1, COPS7B, COX8A, CPAP, CPNE7, CPSF7, CPXM1, CRABP1, CRIP1, CSE1L, CTDSPL2, CTNNAL1, CTSG, CXCR4, CYB561A3, DBF4B, DCAKD, DCK, DCLRE1B, DCPH1, DDB2, DDIAS, DDT, DDX11, DDX39A, DEK, DERL3, DGAT2, DGCR6L, DGCR8, DHFR, DHRS13, DHRS4L2, DHTKD1, DIAPH3, DLK1, DMC1, DNA2, DNAJC9, DNM1L, DNMT1, DNMT3B, DOCK3, DONSON, DPM1, DPYSL4, DPYSL5, DRC8, DSCC1, DSN1, DTL, DTYMK, DUT, DYNC2I2, DYNLT2B, DZIP1, E2F1, ECI1, EDRF1, EED, EID3, EIF2AK2, EIF4EBP2, ELAPOR2, ELOVL6, EMC8, EME1, ENHO, ERCC6L, ERGIC2, ERICH5, ESCO2, EVA1C, EXO1, EXOSC9, EZH2, F5, FAF1, FAM111A, FAM111B, FAM161A, FANCA, FANCB, FANCD2, FANCG, FANCI, FANCM, FBLN1, FBXO15, FBXO27, FEN1, FIGNL1, FIRRM, FKBP5, FN3KRP, FOXB1, FUZ, GALE, GASK1A, GEMIN6, GET1, GFER, GGH, GGNBP2, GINS1, GINS2, GINS3, GINS4, GK, GLA, GLO1, GLRB, GMNN, GNL1, GPAA1, GPM6B, GPR137C, GPRASP2, GSDMD, GSTM3, GTPBP3, GUSB, H2AZ1, HACL2, HADH, HASPIN, HAT1, HAUS1, HAUS2, HAUS4, HAUS5, HAUS6, HAUS8, HDGFL3, HELLS, HENMT1, HESX1, HILPDA, HINT2, HIRIP3, HLTF, HMGB1, HMGN1, HMGN2, HMGN5, HMGXB4, HNRNPA0, HNRNPA3, HOOK1, HPF1, HPS5, HRAS, HROB, HS2ST1, HYI, IDH2, IFI27L1, IFT25, IGHMBP2, IGSF9, IL17RE, IL4R, IMMP1L, INAFM1, INCA1, ING2, INSYN2A, INTS7, IPO9, ISG20L2, ITGA2B, ITGB1BP1, ITGB3BP, ITM2A, ITPR3, ITPRIPL1, JADE1, JPT2, KANK2, KBTBD4, KCNMB2, KCNT2, KCTD21, KCTD5, KHDC4, KHDRBS3, KIF24, KIFBP, KISS1R, KLHDC3, KMT5C, KNTC1, L2HGDH, LAMC3, LAMP5, LCN12, LIG1, LILRB1, LIMK2, LIN52, LKAAEAR1, LMCD1, LMNB1, LOC112694756, LRR1, LRRC45, LRRC57, LRRCC1, LSM3, LSM4, LUC7L2, MAD2L1, MAD2L2, MAP2K1, MAP3K20, MAP4K1, MAP7D2, MAPK9, MASTL, MBD3, MBOAT1, MCM10, MCM2, MCM4, MCM5, MCM7, MCM8, MCMBP, MCUB, MED4, MELTF, MFGE8, MGME1, MICA, MICALL2, MIS12, MIS18A, MLH1, MMS22L, MND1, MNS1, MOV10, MPC1, MPDU1, MPHOSPH8, MPHOSPH9, MPP2, MRE11, MRFAP1L2, MRPL51, MSH2, MSH5, MT2A, MTBP, MTHFD1, MTHFD2, MYBL2, MYCBP, MYO1B, MYO3A, MZT2A, NAP1L4, NAP1L5, NASP, NCAPD3, NCAPH2, NCBP1, NCF2, NCR3LG1, NDUFV1, NEMP1, NEMP2, NFATC2IP, NFE2L3, NIBAN1, NIF3L1, NINJ1, NKG7, NRGN, NRM, NRSN2, NSD2, NSMCE4A, NUDT15, NUDT21, NUDT8, NUDT9, NUP160, NUP37, NUP43, NUP50, NUP58, NUP62, NUP62CL, NUP85, OAS3, OGG1, ORC1, ORC3, ORC6, OSBPL1A, OTULINL, OXCT1, PAAF1, PAK1, PALB2, PANK1, PANK2, PARP2, PASK, PBRM1, PCLAF, PCNA, PDE5A, PDRG1, PDSS1, PDXK, PEA15, PHF19, PHGDH, PHYHD1, PIDD1, PIN1, PIP4P1, PITHD1, PKM, PKMYT1, PLA2G3, PLAUR, PLEKHG6, PM20D2, PMM1, PMS1, PNKP, PNMA8A, POC1A, POFUT1, POGLUT3, POLA1, POLA2, POLD1, POLD3, POLE2, POLE3, POLG, POLQ, POLR2J, POP7, POPDC3, PPIH, PPP1R13L, PPP1R3E, PPP2R3B, PRIM1, PRIM2, PRIMPOL, PRKCD, PRKDC, PRPF4, PRSS2, PRSS53, PRTFDC1, PRXL2A, PSIP1, PSMC3, PSMC3IP, PTGES3L, PUSL1, PXMP2, RAB26, RABL6, RAD18, RAD51, RAD51AP1, RAD51C, RAD54B, RAD54L, RAD9A, RALY, RAP1A, RASGRF1, RBBP4, RBBP7, RBL1, RBM10, RBP4, RBX1, RCC1, RCCD1, RDX, REC8, RECQL, RECQL4, REV1, REXO5, RFC1, RFC2, RFC3, RFC4, RFC5, RFWD3, RHEB, RIBC2, RIF1, RMI1, RMI2, RNASEH2A, RNASEH2B, RNF227, RNGTT, RPA1, RPA2, RPA3, RPGRIP1L, RPL39L, RPP30, RRAGD, RRM1, RRM2, RTEL1, RTF1, RUSC1, SAC3D1, SAE1, SAMD4A, SANBR, SASS6, SAXO6, SCD5, SEPHS1, SEPTIN8, SERPINB8, SFXN2, SH3GLB2, SH3RF3, SHMT1, SIRPB1, SIVA1, SKP2, SLC15A2, SLC20A1, SLC25A1, SLC25A10, SLC2A8, SLF1, SLFN13, SMARCA4, SMARCA5, SMARCB1, SMC1A, SMC2, SMC3, SMC4, SMC6, SMPD4, SMS, SMYD4, SNRNP25, SNRPA1, SPATA33, SPDYA, SPIDR, SPINDOC, SPPL2B, SRP9, SRPK2, SRRM1, SRSF10, ST6GALNAC2, STAG3, STAT1, STIL, STK24, STK32B, STK39, STMN1, STOX1, STT3A, STXBP5L, SUPT16H, SUV39H1, SVIP, SYCE2, SYNC, SYNE2, TAF11, TAF15, TBC1D31, TBCD, TCEAL2, TCF19, TDG, TECR, TEDC1, TEDC2, TELO2, TEX30, TG, TGFA, TGS1, THOP1, TIFA, TIMELESS, TIMM23B, TIPIN, TK1, TKTL1, TLCD3A, TM9SF1, TMED8, TMEFF1, TMEM106C, TMEM107, TMEM237, TMEM238, TMEM54, TMEM97, TMPO, TMSB15A, TMSB15C, TMTC2, TMX1, TNFRSF8, TOE1, TONSL, TOP3A, TOPBP1, TOR3A, TP53I13, TPD52, TPGS2, TPM2, TPRN, TRAF2, TRAF3, TRAIP, TRIM37, TRIP13, TRNAU1AP, TSHZ3, TSPAN2, TTF2, TUBA1B, TUBA4A, TUBB, TUBG1, TUBGCP3, TUSC1, TYMS, UBAC1, UBE2T, UBR7, UBXN11, UCP2, UFD1, UHRF1, UNG, UQCC4, USP1, USP12, USP14, USP37, USP39, UTP11, VASH2, VEPH1, VKORC1L1, VOPP1, VRK1, VRK2, WBP11, WDHD1, WDR54, WDR76, WDR90, WEE1, WRAP53, WRN, WWOX, XNDC1N, XRCC2, XRCC3, XRCC5, YEATS4, YWHAH, ZBTB25, ZDHHC12, ZDHHC15, ZDHHC6, ZGRF1, ZNF143, ZNF205, ZNF215, ZNF257, ZNF367, ZNF483, ZNF492, ZNF519, ZNF620, ZNF682, ZNF695, ZNF714, ZNF724, ZNF726, ZNF732, ZNF90, ZNF93, ZNRF2, ZWILCH, ZWINT
Column: NIHMS2120075-supplement-8.xlsx-module2-gene_id

Paper: PMC12587490 (part 1 of 3)
